Paper: PMC12874149
Gene lists read by software from the paper's tables and supplementary files (Rummagene). Names were converted to human gene symbols, whatever the organism studied; row order is not kept.

Column: mmc7.xlsx-Sheet1-Unnamed_0
Genes (40): KLK13, CDH6, PAEP, VTCN1, SERPINA9, IL19, PI3, KLK6, SERPINA12, WFDC2, GP2, AFP, PRL, PLAT, S100A12, ALPP, CHGB, FLT3, LYPD3, SPINK6, PSPN, LTA4H, RTBDN, CGA, PPY, CXCL17, CFC1, DPP10, CTSD, BMP4, TSPAN1, SDC4, ADAMTS15, MMP12, SDC1, GFAP, QPCT, DPP4, CEACAM5, IL10

Column: mmc8.xlsx-Sheet1-Unnamed_0
Genes (39): NPPB, CA9, FLT3LG, ADGRG2, NPPC, ACAN, LAMP3, BLVRB, ADGRG1, AGR3, FLT3, FCGR3B, CFC1, FGFR2, GFAP, CLEC11A, PRL, CGA, PTH1R, CHGB, PRTN3, CTSD, TNFRSF11B, COL9A1, CXCL13, ITGB1BP1, TEK, NPM1, FGF5, TLR3, TIE1, TFF2, CLEC6A, GGA1, CD93, PSRC1, AK1, DPEP1, AZU1
